Paper: PMC6812655
Source: Rummagene, which extracts columns of genes from supplementary tables. Genes are given as human symbols even where the study used another organism, and not in the table's order.

Column: v1.xml-TABLE_III-Layer
Genes (7): C2, C3, C4A, C5, F2, F3, F5
